Gene lists read by software from the paper's tables and supplementary files (Rummagene). Names were converted to human gene symbols, whatever the organism studied; row order is not kept.

Genes (5): GAPDH, IL2, IL4, IL6, MUC2
Column: animals-11-02819.nxml--RNA_Target
Caption: on the available sequences in GenBank and synthetized by Macrogen Inc. (Amsterdam, the Netherlands) (**Table 2**)  Oligonucleotide primers used for rt-qPCR of chicken cytokinesB-actinaGAPDHTNF-αIL-6INF-γIL-2IL-4MUC-2

Paper: PMC8532707
